Paper: PMC8448625
Gene lists read by software from the paper's tables and supplementary files (Rummagene). Names were converted to human gene symbols, whatever the organism studied; row order is not kept.

Column: Vetworld-14-2109.nxml--Markers
Caption: MSCs, with values of all positive markers above 95% and negative markers under 2% (**Table-1**)  Marker analysis of obtained mesenchymal stem cells (MSCs) from human umbilical cordCD105CD73CD90CD14CD45CD19
Genes (5): THY1 CD19 CD14 PTPRC NT5E
